Paper: PMC12584492
Source: Rummagene, which extracts columns of genes from supplementary tables. Genes are given as human symbols even where the study used another organism, and not in the table's order.

Column: 13048_2025_1809_MOESM1_ESM.xlsx-Sheet1-Feature
Genes (26): EFEMP1, MNDA, CLDN3, DEFB1, CHRDL1, CP, CLEC4M, MMP7, OGN, PRG4, FOLR1, EPCAM, SOX17, BNC1, LCN2, SCGB2A1, HBB, CD24, ADH1B, CALB2, ABCA8, TCEAL2, BCHE, NELL2, NPY1R, WFDC2

Column: 13048_2025_1809_MOESM2_ESM.xlsx-Sheet1-28_x_1_sparse_Matrix_of_class_dgCMatrix
Genes (26): BNC1, ABCA8, CALB2, LCN2, ADH1C, DEFB1, NELL2, CHRDL1, TCEAL2, ADH1B, CLDN3, OGN, MMP7, CD24, SCGB2A1, WFDC2, MNDA, FOLR1, SOX17, CP, BCHE, EFEMP1, NPY1R, PRG4, CLEC4M, HBB
